Source: Rummagene, which extracts columns of genes from supplementary tables. Genes are given as human symbols even where the study used another organism, and not in the table's order.

Genes (7): ABCA1 ABCG1 ABCG5 CYP7A1 GAPDH PCSK9 SREBF1
Column: fphar-15-1445528.nxml-TABLE_1-Genes

Paper: PMC11499155
